Paper: PMC6307764
Source: Rummagene, which extracts columns of genes from supplementary tables. Genes are given as human symbols even where the study used another organism, and not in the table's order.

Column: JCMM-23-306-s003.xlsx-Sheet1-Unnamed_2
Caption: identified 316 dysregulated miRNA‐TF FFLs in HCM using our method (Figure 1B and Table **S1**)  Click here for additional data file
Genes (102): MKNK2, BCL2, GADD45A, SLC75A1, PLAU, LDLR, SERPINE1, CD40LG, ACVR1B, SNRPB, HMOX1, PTTG1, RIPK2, TNFRSF10B, MAP3K8, PMAIP1, CCL2, CD44, HPR, DLC1, PDK4, RPSA, MUC1, CELF1, PTGS2, PFKFB2, TIMP1, F3, IGFBP4, PLAUR, ACTG1, ACTA1, S100A9, HSPA1A, VIM, IFNGR1, AXL, NDUFA2, VEGFA, MYD88, IL10, B4GALT1, SGK1, VCAM1, GNAI2, SERPINB1, MYH9, ERRFI1, CD68, TRIB3, SCD, ASNS, CSRP1, PRKCB, FASN, HSP90AA1, SELE, LDHA, CCND2, ITGB2, CBX5, MIA2, TIMP3, OXTR, TNFAIP6, C3, BTG2, THBS1, MMP1, ETF1, HSPD1, NAMPT, MT2A, HSP90B1, CDKN1B, PDGFRB, DKK1, BCL2L1, EDN1, LIPA, CYBB, MAT2A, HIGD1A, MCL1, TYRP1, MMP7, DDIT4, NT5E, SOD2, IL33R, IL6ST, IL24, CCL5, EGLN3, SOCS1, LAMC1, ALOX5AP, HCST, SLC11A1, PTGDS, WEE1, SOCS3

Column: JCMM-23-306-s003.xlsx-Sheet1-Unnamed_3
Caption: identified 316 dysregulated miRNA‐TF FFLs in HCM using our method (Figure 1B and Table **S1**)  Click here for additional data file
Genes (54): SPI1, CEBPB, STAT1, HIF1A, STAT3, ESR2, EGR1, FOSL1, USF2, CREB1, EGR2, JUND, SREBF1, E2F4, BCL6, MITF, ETS1, ETS2, STAT5A, RUNX1, YY1, NFKB1, AHR, GABPB1, RELA, IRF2, FLI1, FOXO3, CEBPD, E2F2, HLTF, MYB, SREBF2, ATF3, GATA2, SMAD7, TF, AR, FOS, CEBPA, RARA, PPARD, E2F1, PPARA, KLF4, LEF1, JUN, FOXO1, KLF6, PPARG, NR3C1, NFIC, GATA6, SP1

Column: JCMM-23-306.nxml--Molecule
Caption: of the network. We selected hub nodes using the method proposed by Yu et al,**4**  MiRNAs, genes, and TFs with the highest (top 5%) betweenness centrality (BC) in the DmiR_TF_Net in HCMPDK4CCND2FASN#∆SERPINE1∆SCD
Genes (16): MT2A, ERRFI1, SERPINE1, MCL1, E2F4, NDUFA2, ALOX5AP, CEBPB, CEBPD, KLF6, CCL2, ACTG1, TNFRSF10B, BCL2L1, DLC1, STAT3

Column: JCMM-23-306.nxml--Genes
Genes (5): SERPINE1, CCND2, PDK4, FASN, SCD

Column: JCMM-23-306-s007.xlsx-Dysregulated_FFLs-Unnamed_2
Caption: dysregulated FFLs were obtained. But none of cardiovascular disease pathways was significantly enriched (Table **S5**)  Click here for additional data file
Genes (16): DDIT4, VIM, PTTG1, MT2A, SERPINE1, BCL2L1, ASNS, FASN, BCL2, RPSA, F3, SELE, SOD2, TIMP3, AXL, CDKN1B

Column: JCMM-23-306-s007.xlsx-Dysregulated_FFLs-Unnamed_3
Caption: dysregulated FFLs were obtained. But none of cardiovascular disease pathways was significantly enriched (Table **S5**)  Click here for additional data file
Genes (10): CEBPB, ATF3, KLF6, STAT3, FOS, EGR1, TF, EGR2, FOSL1, HIF1A

Column: JCMM-23-306-s008.xlsx-SDE_information-SDE_genes
Caption: verified to be implicated with cardiac development or cardiovascular disorders (Table 2 and Table **S6**)  Click here for additional data file
Genes (11): ACTG1, NDUFA2, FASN, MT2A, CCL2, PTTG1, ALOX5AP, ERRFI1, SERPINE1, BCL2L1, TNFRSF10B

Column: JCMM-23-306-s008.xlsx-SDE_information-SDE_TFs
Caption: verified to be implicated with cardiac development or cardiovascular disorders (Table 2 and Table **S6**)  Click here for additional data file
Genes (7): HIF1A, CEBPB, STAT3, KLF6, E2F4, FOS, CEBPD
